Paper: PMC8170620
Gene lists read by software from the paper's tables and supplementary files (Rummagene). Names were converted to human gene symbols, whatever the organism studied; row order is not kept.

Column: fimmu-12-664787.nxml--Predicted_targets
Caption: mediated autophagy by targeting TLR2 during M. tuberculosis infection (58) ( Figure 3 and **Table 3**)  MiRNA-mediated regulation of autophagy during M. tuberculosis infectionBcl-2Mcl-1STAT3ULK1FOXO3, TFEBUVRAGDRAM2TWEAKATG4bCACNA2D3Rheb
Genes (8): ULK1, STAT3, CACNA2D3, BCL2, UVRAG, DRAM2, TNFSF12, MCL1
